Paper: PMC11391086
Source: Rummagene, which extracts columns of genes from supplementary tables. Genes are given as human symbols even where the study used another organism, and not in the table's order.

Column: 41598_2024_Article_72121.nxml-Table_2-Gene_symbol
Genes (10): CDH15, CARD6, CASP1, CACNA1A, PSRC1, TRIP13, CARD16, COXFA4, CAPG, PLBD1

Column: 41598_2024_72121_MOESM2_ESM.docx-3-Antibody_Name
Genes (6): WNT1, GAPDH, BCL2, CDK4, TRIP13, BAX

Column: 41598_2024_72121_MOESM3_ESM.xlsx-TABLE_S6-id
Genes (240): LTBP1, ESCO2, ZCCHC13, SH3RF1, RUNDC3B, APOBEC3F, CARD6, TMEM17, DSG2, PDE4B, PAK1, S1PR4, KLRC3, MCOLN2, RB1, DDX60, STIL, CARD16, ADM, SNX9, MOB3C, KLRC4, BMP7, ERI1, GATM, RAD54B, LAG3, NRIP1, SH3BP5, EGR2, MRC2, CAPG, LYN, HLA-DMA, SLAMF7, CD86, PIK3CG, PSMD9, TAL2, HELB, MAP3K14, CPD, LRP1, CPPED1, PBK, IFIT1, SGPP2, CHN1, NR4A1, TNFRSF17, SUSD1, PIM2, HES1, ARL15, GAB1, CREB5, BCL3, RHBDF2, EVPLL, MS4A7, MT2A, GIMAP2, CASP4, ABCA6, NCAPD3, KRT79, HLA-DRA, SLC33A2, ADPRH, CHLSN, DPYD, KCTD15, MAFB, NCKAP1, TGFBR3, MAP3K5, EHHADH, CREG1, BLNK, KLHDC1, ADAM8, TSPO, MCTP1, TFCP2, MYB, SYT12, XBP1, CRLF1, LAPTM4B, SLC16A4, MDFIC, RAB30, OAS2, TYROBP, SULF2, SLC16A5, CD80, BIVM, FAM167B, AIG1, CDC45, ARHGAP17, COMP, OTUD1, BTNL9, CHD5, PSRC1, TK1, MARCKSL1, ASB13, GAA, METRN, BRIP1, CCRL2, PLK3, SLC15A3, STAT2, BMAL1, POU4F1, SLFN11, TUFT1, RGS1, ECT2, DAB2IP, DRC10, CDC25B, APOBEC3C, ARHGAP10, PECR, GLIPR1, SKP2, ARHGAP18, CD55, WNK2, ADA, SAMD13, C10orf71, LOC728743, SPC24, TRIP13, PRKACB, COXFA4, BCAR3, GTSE1, SOCS3, MT1E, CABLES1, AHR, BNIP3, ABLIM2, WNT5A, RCN1, TMEM154, DCBLD1, STAT1, ATP6V0E2, EPSTI1, CCL4, ENTREP1, CCNA2, CEND1, CBR1, CD69, FMO4, WNT5B, PRICKLE1, PATL2, CACNA1A, BATF3, STAP1, CDCA4, GRID1, POLE2, TMEM121, CDH15, DUSP2, PRRT3, MT1F, HOMER3, HLA-DPA1, CTAG2, PTS, PDE5A, RGS10, IL15, EML5, UGCG, GEM, GBP2, KLHL5, HIVEP3, PTTG1, FCRL3, CCDC74B, PVRIG, PIGA, DSCC1, SIAH2, ALKBH3, TOX, PARVB, ALDH5A1, CENPV, ARL4C, AIM2, CASP1, TAF9B, MGLL, RASGRP3, MPEG1, MAPT, PRDM1, SERPINB9, NUSAP1, FES, DUOXA2, SPATA13, SLC26A11, PARP14, NFKBIZ, CHST11, RAP1GAP, SMAD1, SOAT2, GNB4, RGS12, TSKS, LRRCC1, PLBD1, COXFA4L2, CD74, JAG2, CCDC110, GZMB, CLDN14, MDK, SAMD9L, NLRP7, MGAT3, RASGRF1
